Paper: PMC11403886
Source: Rummagene, which extracts columns of genes from supplementary tables. Genes are given as human symbols even where the study used another organism, and not in the table's order.

Column: 13293_2024_Article_648.nxml-Table_2-Unnamed_0
Genes (21): ANOS1, AR, ATRX, CHD7, CYP11B1, CYP17A1, FGFR1, FLRT3, FOXL2, FREM2, GATA4, GNAS, HS6ST1, LHCGR, NR5A1, POR, PROKR2, SOS1, SRD5A2, SRY, TP63

Column: 13293_2024_Article_648.nxml-Table_3-Gene
Genes (13): AR, ATRX, CYP11B1, FGFR1, FOXL2, GATA4, LHCGR, MAP3K1, NR5A1, POR, PROKR2, SOS1, WNT4

Column: 13293_2024_648_MOESM2_ESM.xlsx-Table_S2-Unnamed_3
Genes (42): AKR1C2, ANOS1, AR, ATRX, BBS1, BBS9, CHD7, CREBBP, CYP11B1, CYP17A1, CYP19A1, FGFR1, FLRT3, FOXL2, FREM2, GATA4, GNAS, HFE, HS6ST1, KLHL10, LHCGR, MAP3K1, NANOS1, NR5A1, PHF6, POLR3A, POR, PROK2, PROKR2, RXFP2, SDCCAG8, SEMA3A, SOS1, SOX9, SPRY4, SRD5A2, SRY, TP63, WDR11, WNT4, WT1, ZFPM2
